Gene lists read by software from the paper's tables and supplementary files (Rummagene). Names were converted to human gene symbols, whatever the organism studied; row order is not kept.

Genes (8): C5 C6 C7 C2 C3 C4A C9 C12orf57
Column: 41467_2026_69013_MOESM7_ESM.xlsx-enrich_keggTop100-Unnamed_1; 41467_2026_69013_MOESM7_ESM.xlsx-enrich_go_top100-Unnamed_1

Genes (16): LAG3 PECAM1 CD8A TP63 CD68 LAMP1 NCAM1 CD274 CD34 CD4 HLA-A MARCO SOX2 PCNA SMN1 BCL2
Column: 41467_2026_69013_MOESM8_ESM.xlsx-Phenocycler_FUSION_Ab_info-Unnamed_1

Genes (6): FAP GATA6 CXCR3 CXCR4 LRRC15 DDX18
Column: 41467_2026_69013_MOESM8_ESM.xlsx-Phenocycler_FUSION_Ab_info-Unnamed_2

Paper: PMC12886960
